Paper: PMC10772951
Gene lists read by software from the paper's tables and supplementary files (Rummagene). Names were converted to human gene symbols, whatever the organism studied; row order is not kept.

Column: supp-data-s2-functional-genomics-analyses_bbad505.xlsx-Sheet2-Unnamed_6
Caption: to Supplementary note S5 in the Supplementary materials for additional details (Figure 3O and **Supplementary Data S2**)  Click here for additional data file
Genes (36): ACAD11, AMFR, PRELID1, UBL4A, CARD19, CDC14A, POLR2L, INIP, TAB2, XCR1, RNF111, WIPF1, CYSLTR2, ANKRD28, GPR15, MTR, BEND3, PIK3AP1, UVRAG, ST8SIA4, CALCOCO2, COPS7B, NKX2-5, WASF2, TCF3, KMT2A, CACNA1E, ABCD2, NMRK1, PREX1, RUNX3, SIMC1, ANGPT1, DUSP22, RUNX1, EHD1

Column: supp-data-s2-functional-genomics-analyses_bbad505.xlsx-Sheet2-Unnamed_8
Caption: to Supplementary note S5 in the Supplementary materials for additional details (Figure 3O and **Supplementary Data S2**)  Click here for additional data file
Genes (5): TF, STAT2, RUNX1, BATF3, ZNF41
